Paper: PMC6797517
Gene lists read by software from the paper's tables and supplementary files (Rummagene). Names were converted to human gene symbols, whatever the organism studied; row order is not kept.

Column: CPR-52-e12668.nxml--Gene_symbol
Caption: (Qiagen). Primers (Integrated DNA technologies, Singapore) used for PCR reactions were listed in Table **1**  DNA sequence of primer pairs used for quantitative real‐time PCRβ‐actinAXIN2BMP2BMP4BMP6FGF7FGF10HEY1NogginSFRP2SOSTDC1LEF1WNT5A
Genes (11): SFRP2 BMP6 HEY1 FGF10 SOSTDC1 LEF1 WNT5A AXIN2 BMP2 FGF7 BMP4
